Paper: PMC6522343
Source: Rummagene, which extracts columns of genes from supplementary tables. Genes are given as human symbols even where the study used another organism, and not in the table's order.

Column: v1.xml-Table_1-Gene
Genes (23): ARFRP1 BAIAP2L2 CDKN2B DIDO1 EGFR GALNT6 GMEB2 HEATR3 JAK1 LIME1 NKD2 OPRL1 PCMTD2 PHLDB1 PICK1 SLC16A8 SLC2A4RG STMN3 TCEA2 TERT TMEM25 TREH ZGPAT
